Paper: PMC7617436
Source: Rummagene, which extracts columns of genes from supplementary tables. Genes are given as human symbols even where the study used another organism, and not in the table's order.

Column: EMS118333-supplement-B2_Supplementary_Tables_5_9_xls.xls-Supplementary_Table_5b-Upstream_Regulator
Genes (80): ABCB4 ABCB6 AGT AHR AKT1 ANGPT2 AR AREG ASCL1 ATF6 BDNF BRD4 CCN2 CCND1 CR1L CSF2 DICER1 E2F3 EDN1 EPAS1 ERBB2 ESR1 F2 F2R FAS FBN1 FBXO32 FGF2 FN1 FOXM1 FST GLI1 GLIS2 GNA12 HGF HIF1A HNF1A HTT IFNB1 IGFBP2 IL13 IL1A INHA KDM5B KRAS LHX1 LIN9 MRTFA MRTFB MTPN MYCN NR1I2 PKD1 PTF1A PTGER2 RABL6 RUNX3 SEMA7A SGK1 SMAD2 SMAD3 SMAD4 SMAD7 SMARCB1 SPDEF SPP1 SRF TBX2 TCF3 TGFB1 TGFB2 TGFB3 TGFBR1 TNF TP53 TWIST1 WNT1 WNT3A XBP1 YAP1

Column: EMS118333-supplement-B2_Supplementary_Tables_5_9_xls.xls-Supplementary_Table_6c-Unnamed_0
Genes (21): BTNL2 CREBBP CSF2 CXCL12 ERG GATA4 HAND2 IFNG IL10RA IL1B IL6R NGF PLAU PLG PRDM1 S100A8 S100A9 STAT5B TAL1 TGFB1 TNF

Column: EMS118333-supplement-B2_Supplementary_Tables_5_9_xls.xls-Supplementary_Table_7a-ESEMBL_ID
Genes (238): A2M ABCB4 ABCC2 ABHD2 ACAA1 ACAA2 ACADVL ACSL1 ACSM2B ACTA2 ACTB ACTG1 ACTN4 ADH1B ADH1C AGT AHNAK AHSG AKR1C1 AKR1C2 ALB ALDH1A1 ALDOB AMBP ANPEP ANXA2 ANXA5 AOX1 APCS APLP2 APOA1 APOA2 APOB APOC1 APOC3 APOE APOH APP ASS1 ATP1A1 ATP5F1A ATP5F1B B2M BAAT C1R C1S C3 C4BPA C5 C6 C9 CALD1 CALR CANX CAT CCDC80 CD59 CD63 CEMIP CERS2 CES1 CES2 CFH CFI CFL1 CHI3L1 CLU COL1A1 COL1A2 COL3A1 COL6A1 COL6A2 COL6A3 CP CREB3L3 CRP CSDE1 CTSB CTSD CYB5A CYP2E1 CYP3A4 CYP3A5 DHCR24 DST DYNC1H1 ECHS1 EEF1A1 EEF2 EIF4G1 EIF4G2 ENO1 EPHX1 F2 F5 FABP1 FAT1 FDFT1 FDPS FGA FGB FGG FGL1 FLNA FN1 FTH1 FTL GAPDH GATM GC GLUL GPNMB GPX3 HABP2 HADHA HADHB HDLBP HLA-A HLA-B HLA-C HMGCS1 HMGCS2 HP HPX HRG HSP90AA1 HSP90AB1 HSP90B1 HSPA5 HSPA8 HSPA9 IFITM3 IGF2R IGFBP4 INHBE ITGB1 ITIH1 ITIH2 ITIH3 KNG1 KRT18 KRT8 LBP LDHA LGALS1 LGALS4 LRG1 LRP1 MACF1 MAT1A MGST1 MSN MYH9 MYL12B MYL6 MYO1B NNMT ORM1 ORM2 P4HB PEBP1 PFN1 PGK1 PLG PLIN2 PPIB PRAP1 PRDX1 PSAP PTGR1 RACK1 RBP4 RPL10 RPL11 RPL12 RPL13A RPL15 RPL19 RPL23 RPL3 RPL37 RPL37A RPL4 RPL7A RPLP0 RPLP1 RPN1 RPS11 RPS14 RPS18 RPS19 RPS3 RPS4X RPS6 RPS8 SAA1 SAA2 SCD SEC61A1 SELENOP SERF2 SERPINA1 SERPINA10 SERPINC1 SERPINE1 SERPINF1 SERPINF2 SERPING1 SHMT1 SLC39A14 SPARC SPTAN1 SPTBN1 SQSTM1 ST6GAL1 SULT2A1 TF TFR2 TGM2 THBS1 TIMP1 TM4SF4 TMBIM6 TMEM176B TMSB10 TMSB4X TPM1 TPT1 TTR TUBB UBB UBC UGP2 UGT2B4 VIM VNN1 VTN XBP1

Column: EMS118333-supplement-B2_Supplementary_Tables_5_9_xls.xls-Supplementary_Table_7a-OFFICIAL_SYMBOL
Genes (250): A2M ABCB4 ABCC2 ABHD2 ACAA1 ACAA2 ACADVL ACSL1 ACSM2B ACTA2 ACTB ACTG1 ACTN4 ADH1B ADH1C AGT AHNAK AHSG AKR1C1 AKR1C2 ALB ALDH1A1 ALDOB AMBP ANPEP ANXA2 ANXA5 AOX1 APCS APLP2 APOA1 APOA2 APOB APOC1 APOC3 APOE APOH APP ASS1 ATP1A1 ATP5F1A ATP5F1B B2M BAAT C1R C1S C3 C4BPA C5 C6 C9 CALD1 CALR CANX CAT CCDC80 CD59 CD63 CEMIP CERS2 CES1 CES2 CFH CFI CFL1 CHI3L1 CLU COL1A1 COL1A2 COL3A1 COL6A1 COL6A2 COL6A3 CP CREB3L3 CRP CSDE1 CTSB CTSD CYB5A CYP2E1 CYP3A4 CYP3A5 DHCR24 DST DYNC1H1 ECHS1 EEF1A1 EEF2 EIF4G1 EIF4G2 ENO1 EPHX1 F2 F5 FABP1 FAT1 FDFT1 FDPS FGA FGB FGG FGL1 FLNA FN1 FTH1 FTL GAPDH GATM GC GLUL GPNMB GPX3 HABP2 HADHA HADHB HDLBP HLA-A HLA-B HLA-C HMGCS1 HMGCS2 HP HPX HRG HSP90AA1 HSP90AB1 HSP90B1 HSPA5 HSPA8 HSPA9 IFITM3 IGF2R IGFBP4 INHBE ITGB1 ITIH1 ITIH2 ITIH3 KNG1 KRT18 KRT8 LBP LDHA LGALS1 LGALS4 LRG1 LRP1 MACF1 MAT1A MGST1 MSN MT-ATP6 MT-CO1 MT-CO2 MT-CO3 MT-CYB MT-ND1 MT-ND2 MT-ND3 MT-ND4 MT-ND4L MT-ND5 MYH9 MYL12B MYL6 MYO1B NNMT ORM1 ORM2 P4HB PEBP1 PFN1 PGK1 PLG PLIN2 PPIB PRAP1 PRDX1 PSAP PTGR1 RACK1 RBP4 RPL10 RPL11 RPL12 RPL13A RPL15 RPL19 RPL23 RPL3 RPL37 RPL37A RPL4 RPL7A RPLP0 RPLP1 RPN1 RPS11 RPS14 RPS18 RPS19 RPS3 RPS4X RPS6 RPS8 SAA1 SAA2 SCD SEC61A1 SELENOP SERF2 SERPINA1 SERPINA10 SERPINC1 SERPINE1 SERPINF1 SERPINF2 SERPING1 SHMT1 SLC39A14 SOD2 SPARC SPTAN1 SPTBN1 SQSTM1 ST6GAL1 SULT2A1 TF TFR2 TGM2 THBS1 TIMP1 TM4SF4 TMBIM6 TMEM176B TMSB10 TMSB4X TPM1 TPT1 TTR TUBB UBB UBC UGP2 UGT2B4 VIM VNN1 VTN XBP1

Column: EMS118333-supplement-B2_Supplementary_Tables_5_9_xls.xls-Supplementary_Table_8e-Unnamed_0
Genes (25): ADAMTS12 AGT CD44 CHUK CSF1 CSF2 EGF ERBB2 FGF2 FN1 GLIS2 HGF IKBKB IL1A IL1B IL5 IL6 IRF7 MAPK14 RETNLB TGFB1 TNF TNFRSF1A TNFSF11 VEGFA
